Gene lists read by software from the paper's tables and supplementary files (Rummagene). Names were converted to human gene symbols, whatever the organism studied; row order is not kept.

Genes (32): AKT1, ASXL3, BCL2, BRCA1, BRIP1, BTG2, CD274, CD79B, CHEK2, CIITA, DICER1, DTX1, EP300, ETS1, ETV6, FAS, H1-4, INPP5D, KRAS, LYST, MSH6, MYC, MYD88, NFKBIA, PDCD1LG2, PIM1, PPM1D, PRDM1, ROS1, STIL, TBL1XR1, TP53
Column: ol-27-06-14423.nxml-Table_I-Gene

Paper: PMC11083924
